Paper: PMC12581533
Gene lists read by software from the paper's tables and supplementary files (Rummagene). Names were converted to human gene symbols, whatever the organism studied; row order is not kept.

Column: 12916_2025_4433_MOESM1_ESM.docx-0-Gene_pig
Genes (10): CD34 CDH5 COL1A1 GAPDH IGF1 IGF1R KDR PECAM1 RUNX2 TEK
